Gene lists read by software from the paper's tables and supplementary files (Rummagene). Names were converted to human gene symbols, whatever the organism studied; row order is not kept.

Genes (9): MAP10, MAP1B, MAP1S, MAP2, MAP4, MAP6, MAP7, MAP9, TRAPPC14
Column: medi-104-e41353.nxml-Table_2-Unnamed_0

Paper: PMC11771607
